Paper: PMC10885609
Source: Rummagene, which extracts columns of genes from supplementary tables. Genes are given as human symbols even where the study used another organism, and not in the table's order.

Column: 12964_2024_1520_MOESM1_ESM.xlsx-Sheet1-Table_S1_differentially_expressed_ferroptosis_genes
Genes (66): ACADSB, ACSF2, ACSL1, ACSL4, ARF6, ATF3, ATF4, BACH1, BID, BMAL1, BRD2, BRD4, BRPF1, CARS1, CAV1, CDH1, CDKN1A, CHAC1, CP, CREB1, DHODH, DNAJB6, EGFR, EGR1, FADS1, GABARAPL1, GDF15, GSK3B, HIF1A, HILPDA, HSF1, JUN, KDM6B, KEAP1, KIF20A, LPCAT3, MAP1LC3A, MAP3K14, MDM2, NDRG1, NEDD4L, NR1D1, NR5A2, PARP6, PARP9, PDK4, PLIN2, PPARG, PPP1R13L, RBMS1, RELA, RICTOR, SCD, SESN2, SIAH2, SIRT1, SLC11A2, SLC40A1, SMG9, SNCA, SREBF1, TFAP2A, TNFAIP3, VDAC2, YTHDC2, YY1AP1
